Paper: PMC11099040
Source: Rummagene, which extracts columns of genes from supplementary tables. Genes are given as human symbols even where the study used another organism, and not in the table's order.

Column: 42003_2024_6179_MOESM2_ESM.pdf-0-Fish
Genes (8): C12orf57, C2, C3, C4A, C5, C6, C7, C9

Column: 42003_2024_6179_MOESM2_ESM.pdf-0-Fish_3
Genes (7): CD82, CKLF, CNOT11, MIEN1, POLR3E, POLR3F, POLR3G
